Paper: PMC12457209
Source: Rummagene, which extracts columns of genes from supplementary tables. Genes are given as human symbols even where the study used another organism, and not in the table's order.

Column: JCMM-29-e70858-s002.pdf-27-Unnamed_1
Genes (39): AAK1, ABAT, ABCA5, ABCB10, ABCB6, ABCC3, ABCC4, ABCC5, ABCG1, ABCG2, ABHD2, ABHD3, ABHD5, ABLIM1, ABLIM3, ABR, ACAD9, ACAP1, ACOX1, ACP1, ACP3, ACP5, ACSL6, ACSM3, ACTN1, ACTR2, ACVR1, ACVR1C, ADAM19, ADAM28, ADAM8, ADCY7, ADD2, ADTRP, AGBL5, AGER, AGO2, AGO4, GRK3

Column: JCMM-29-e70858-s002.pdf-27-AHCTF1
Genes (45): AHNAK, AHSP, AIDA, AIF1, AKAP10, AKAP13, AKAP9, AKIP1, AKNA, AKR1C1, AKT1, AKT1S1, AKT2, AKTIP, ALAD, ALAS2, ALDH2, ALDH5A1, ALDH9A1, ALG13, ALPK1, AMFR, AMPD2, ANK1, ANK3, ANKFY1, ANKH, ANKHD1, ANKLE1, ANKRD12, ANKRD22, ANKRD44, ANKRD9, ANKZF1, ANO6, ANP32A, ANPEP, ANTXR2, ANXA11, ANXA5, AOAH, AOC3, AP2B1, AP2S1, JAML

Column: JCMM-29-e70858-s002.pdf-27-APBA2
Genes (44): APBB1IP, APLP2, APOBEC2, APOO, APPBP2, AQP1, AQP3, AQP9, ARAP1, ARAP3, AREL1, ARF3, ARG1, ARG2, ARHGAP1, ARHGAP23, ARHGAP25, ARHGAP27, ARHGAP30, ARHGAP9, ARHGDIA, ARHGDIB, ARHGEF12, ARHGEF18, ARHGEF3, ARHGEF37, ARID1A, ARL4A, ARMC8, ARPC1B, ARRDC3, ARRDC4, ARTN, ASAP1, ASXL1, ASXL2, ATG16L2, ATG4D, ATG9A, ATM, ATP11A, ATP13A5, ATP2B1, BMAL1

Column: JCMM-29-e70858-s002.pdf-28-BSG
Genes (42): BSPRY, BTG1, BTG2, BTLA, BTN2A1, BTN3A1, BTN3A3, C11orf58, C11orf96, C16orf54, C1orf116, C2CD2, C2orf68, C5, C5AR1, C9orf40, C9orf72, C9orf78, CA1, CA2, CA3, CACNA2D3, CACUL1, CAMK2G, CAP1, CAPN12, CAPN2, CARD16, DEPP1, DGLUCY, DNAAF9, GPR15LG, ILRUN, MCEMP1, MYG1, NOL4L, PRMT2IP, QNG1, RLIG1, SMIM24, SPMIP4, VSIR

Column: JCMM-29-e70858-s002.pdf-28-CARD8
Genes (45): BBOF1, CARHSP1, CASP1, CASP4, CASS4, CAST, CAT, CBL, CBX1, CBX7, CCDC34, CCDC88C, CCL4L1, CCM2, CCNA1, CCNDBP1, CCNG2, CCNJL, CCNL1, CCNY, CCR2, CCR3, CCR5, CCR7, CCRL2, CD14, CD177, CD19, CD1D, CD1E, CD2, CD200R1, CD244, CD27, CD28, CD2AP, CD300E, CD300LF, CD302, CD36, CD37, CD3D, MCUB, SVBP, ZNG1A

Column: JCMM-29-e70858-s002.pdf-28-CD3E
Genes (44): ADA2, CD4, CD44, CD46, CD5, CD53, CD55, CD59, CD6, CD68, CD80, CD8B, CD93, CDA, CDC14B, CDC25A, CDC25B, CDC27, CDC34, CDC42EP3, CDC42SE1, CDIPT, CDK1, CDK11A, CDK13, CDK19, CDK5RAP3, CDK8, CDKL1, CDKN1B, CDKN2C, CDKN3, CDT1, CEACAM4, CEACAM6, CEBPB, CEBPD, CELF1, CELF2, CEP19, CEP350, CEP63, CERS4, CETN2

Column: JCMM-29-e70858-s002.pdf-29-COTL1
Genes (44): CPD, CPEB4, CPOX, CPPED1, CPQ, CPVL, CPXM1, CRB1, CREB1, CREB5, CREBBP, CREBRF, CREG1, CRIPT, CRISP2, CRISPLD1, CRISPLD2, CRTAM, CRYBA2, CSAD, CSAG2, CSF1R, CSF2RA, CSF2RB, CSF3R, CSGALNACT1, CSK, CSNK1G2, CST3, CTBS, CTLA4, CTNNAL1, CTSC, CTSG, CTSH, CTSS, CTTN, CUL4A, CUL9, CUX1, CX3CR1, CXCL5, CXCR1, MIA2

Column: JCMM-29-e70858-s002.pdf-29-CXCR2
Genes (45): ACKR1, CXCR5, CYB561D1, CYB5A, CYBB, CYBRD1, CYP2U1, CYSTM1, CYTH4, CYTL1, DAP, DAPK2, DAZAP2, DBNDD2, DBNL, DCAF10, DCAF11, DCAF16, DCAF6, DCK, DCTN4, DCUN1D1, DDAH2, DDI2, DDX24, DDX5, DEF6, DEF8, DENND1A, DENND3, DENND4A, DENND4B, DENND5A, DGAT2, DGCR2, DGKA, DHRS7, DHX29, DIP2B, DMTN, DNAJA4, DNAJB4, DNAJC3, DNAJC6, DOCK2

Column: JCMM-29-e70858-s002.pdf-29-DOCK5
Genes (45): ADGRE1, ADGRE2, ADGRE3, DOCK8, DOCK9, DOHH, DOP1A, DPCD, DPEP2, DPEP3, DPP4, DRC8, DUSP1, DUSP6, DYNLL1, DYRK3, E2F1, E2F2, ECHDC2, EFHD2, EGFL7, EGFL8, EGLN1, EIF1B, EIF2AK1, EIF3J, EIF4A1, EIF5, EIF5A2, ELF2, ELL2, ELOF1, ELOVL6, EML3, EML4, EMP2, ENDOD1, ENSA, ENTPD1, EOMES, EPB41, EPB41L3, EPB42, EPDR1, MIDEAS

Column: JCMM-29-e70858-s002.pdf-29-EPHB1
Genes (45): CYRIA, CYRIB, DENND10, EEIG1, EPHX2, EPM2A, ERBIN, ERG, ERMAP, ERMN, ETS1, EVI2B, EVL, EXT2, EZH1, F11R, F13A1, F2RL1, FAH, FAHD1, FAM117A, FAM117B, FAM168B, FAM169A, FAM174A, FAM193B, FAM20B, FAM53B, FAM53C, FCMR, GASK1B, INKA1, INKA2, LRRC75A, MIMS2, NIBAN1, PABIR1, PIMREG, RETREG2, RFLNB, RIPOR2, TENT5A, TENT5C, VCF1, VCF2

Column: JCMM-29-e70858-s002.pdf-30-FAM65C
Genes (44): FAM78A, FBXL20, FBXL4, FBXO38, FCGBP, FCGR2A, FCGR2B, FCGR3A, FCGRT, FCHO2, FCN1, FCRL2, FECH, FEM1A, FFAR2, FGD3, FGFR1OP2, FGL2, FGR, FHDC1, FHL2, FIS1, FKBP1B, FKBP8, FLII, FLNA, FLVCR1, FMNL1, FNBP1, FNBP1L, FNBP4, FNIP1, FOSL2, FOXO1, FOXO3, FOXO4, FOXP1, FPR1, FPR2, FRAT1, FRAT2, FRMD4A, SACK1A, SACK1H

Column: JCMM-29-e70858-s002.pdf-30-GPR146
Genes (45): GPR155, GPR183, GPR34, GPRASP1, GPSM1, GPSM3, GRB10, GRB2, GRK5, GSK3B, GSPT1, GYPA, GYPB, GYPE, H1-0, H1-2, H2AC11, H3-3A, H3C7, HAL, HARS2, HBD, HBE1, HBM, HBP1, HBS1L, HCAR2, HCK, HCLS1, HDGF, HEATR5A, HECTD3, HEMGN, HEPACAM2, HERC3, HERPUD1, HERPUD2, HES6, HEXIM1, HIP1, HIPK1, HIPK2, HIVEP1, HJURP, HK1

Column: JCMM-29-e70858-s002.pdf-30-HK2
Genes (43): ARHGAP45, HLA-A, HLA-E, HLA-F, HMBS, HNRNPA2B1, HNRNPD, HNRNPH3, HNRNPM, HP, HPCAL4, HPS1, HPS3, HSD17B11, HSDL2, HSP90B1, HSPA12B, HSPA1A, HSPA5, HSPA6, HVCN1, ICAM1, ICAM3, ICAM4, ICOS, IDS, IFFO2, IFI27, IFI30, IFIT1B, IFNAR2, IFNGR1, IFNGR2, IFRD2, IFT20, IFT52, IGF1R, IGF2, IGF2BP2, IGF2R, IGH, IGK, RIDA

Column: JCMM-29-e70858-s002.pdf-31-IGKV1-39
Genes (44): IKBIP, IKBKB, IL10RA, IL11RA, IL13RA1, IL16, IL17RA, IL23A, IL32, IL6R, IL7R, IMPA2, IMPDH1, INPP4A, IPCEF1, IQGAP1, IQGAP2, IQSEC1, IRF2, IRF2BPL, IRF5, IRF8, IRF9, IRS2, ISCA1, ISCU, ISY1-RAB43, ITGAL, ITGAX, ITGB2, ITGB7, ITK, ITM2B, ITPKB, ITPR2, ITPRIPL2, ITSN1, JAK1, JAK3, JAM3, JARID2, JAZF1, KDM7A, PATJ

Column: JCMM-29-e70858-s002.pdf-31-JMJD1C
Genes (45): DENND11, JPH1, KANK2, KANSL1, KAT2B, KAT6A, KAT8, KATNBL1, KBTBD11, KCNE3, KCNH2, KCNJ2, KCTD12, KDELR3, KDM2A, KDM3A, KIAA0040, KIAA0319L, KIAA0513, KIAA1671, KIF14, KIF26A, KIF2C, KLF1, KLF11, KLF2, KLF3, KLF7, KLHL3, KLRF1, KMT2C, KMT2E, KPNA6, KPNB1, KRT1, KRT23, LAMP2, LANCL3, LAPTM4B, MACF1, PCLAF, RESF1, RUBCNL, SHTN1, SUSD6

Column: JCMM-29-e70858-s002.pdf-31-LASP1
Genes (24): LAT, LAX1, LBR, LCK, LCP1, LCP2, LDLRAD2, LENG8, LEPR, LEPROTL1, LFNG, LGALS2, LGALS3, LGALSL, LHFPL2, LHPP, LILRA1, LILRA2, LILRA6, LILRB1, LILRB2, LIPA, LITAF, LNX2

Column: JCMM-29-e70858-s002.pdf-31-LOC728392
Genes (43): LPAR1, LPAR2, LPCAT2, LPGAT1, LPXN, LRFN4, LRRC2, LRRC28, LRRC4, LRRC8A, LRRFIP1, LRRK2, LRRN3, LSM12, LSP1, LST1, LTB, LTBP3, LY75, LYN, LYST, LYZ, LZTFL1, MAF1, MAML1, MAML2, MAML3, MAN1A1, MAN1C1, MAN2B1, MANBA, MANEAL, MANSC1, MAP1LC3B, MAP2K4, MAP3K1, MAP3K2, MAP3K3, MAP3K5, MAP3K7CL, MAP4K4, MAP4K5, MAP7D1

Column: JCMM-29-e70858-s002.pdf-32-MAPK1
Genes (40): CENPU, MAST3, MAU2, MBD4, MBNL1, MBNL3, MBOAT2, MBOAT7, MBP, MCL1, MCM10, MCOLN1, MCUR1, MDFIC, MED29, MEFV, MEGF6, METTL22, METTL9, MFAP3L, MFHAS1, MFSD2B, MFSD8, MGST1, MICAL1, MICAL3, MID1IP1, MIDN, MINPP1, MKLN1, MLLT6, MMP25, MMP8, MNDA, MOB1B, MOB3A, MORN4, MOSPD1, MOSPD2, VCPKMT

Column: JCMM-29-e70858-s002.pdf-32-MPC2
Genes (44): IRAG1, MPEG1, MPP1, MPPE1, MPZL3, MS4A7, MSI2, MSL1, MSMO1, MSN, MSRB1, MT1G, MT2A, MTMR11, MTSS1, MVP, MX2, MXD1, MXI1, MYCL, MYD88, MYH9, MYL6B, MYO18B, MYO1F, MYO5A, MYO9B, NAA16, NAA30, NAAA, NADK, NAGA, NAMPT, NAP1L2, NAP1L4, NAPA, NAPG, NBEAL2, NBPF1, NBPF8, NCAPG, NCF1, NCF2, NCF4

Column: JCMM-29-e70858-s002.pdf-32-NCOA1
Genes (44): MT-ND1, NCOA3, NCOA4, NDE1, NDEL1, NDFIP1, NDUFAF3, NEDD4L, NEDD9, NEIL2, NEK1, NELL1, NELL2, NFAM1, NFATC2IP, NFIC, NFIX, NFRKB, NHS, NID1, NINJ1, NKTR, NLRP1, NLRP12, NME4, NNMT, NOP2, NOTCH1, NOTCH2, NPTN, NR1D2, NR3C2, NRBF2, NRGN, NRIP3, NRN1, NSD1, NSFL1C, NSUN3, NT5C2, NTAN1, NUDT1, NUMB, NUP50

Column: JCMM-29-e70858-s002.pdf-32-NUP98
Genes (45): NUSAP1, OAT, OGFRL1, OLIG1, OPA1, OPTN, OR2T12, OR2W3, ORMDL3, OS9, OSBP2, OSBPL11, OSBPL2, OSBPL8, OSGEPL1, OSTF1, OXNAD1, P2RY10, P2RY13, PA2G4, PACSIN3, PAGE2, PAK1, PAK2, PANK3, PAQR8, PAQR9, PARP4, PARP8, PASK, PBX1, PCCB, PCDH1, PCED1B, PCGF5, PCMTD1, PCNX1, PCTP, PCYOX1, PCYOX1L, PDCD10, PDE3B, PDE7A, PDGFC, PDIA4

Column: JCMM-29-e70858-s002.pdf-33-PDK1
Genes (45): JADE1, PDK4, PDLIM2, PDPK1, PDZD8, PEA15, PECAM1, PELI1, PFKFB4, PGK1, PGM2L1, PHC2, PHF20, PHF20L1, PI3, PI4KA, PICALM, PID1, PIGX, PIK3CD, PIK3IP1, PIK3R2, PIK3R5, PILRA, PIM1, PINK1, PIP4K2A, PIP5K1B, PISD, PITHD1, PITPNA, PKN2, PLA2G12A, PLA2G7, PLAGL1, PLCG1, PLEC, PLEK, PLEKHA1, PLEKHA2, PLEKHG3, PLEKHO1, PLEKHO2, PLSCR4, PLXDC1

Column: JCMM-29-e70858-s002.pdf-33-PLXNC1
Genes (45): PNP, POC1B, POLR1D, POLR2A, POM121, POP7, POU6F1, PPCDC, PPFIA1, PPIAL4G, PPIF, PPIL2, PPM1F, PPM1M, PPME1, PPOX, PPP1CB, PPP1R12B, PPP1R2, PPP1R3B, PPP3CB, PPP3R1, PPP6R2, PPT1, PPTC7, PRAM1, PRDM1, PRDX1, PRDX2, PREX1, PRF1, PRKACA, PRKAG2, PRKAR1A, PRKCA, PRKCB, PRKCD, PRKCZ, PRKD2, PRKDC, PRRC2C, PRSS23, PRTN3, PSAP, PSD4

Column: JCMM-29-e70858-s002.pdf-33-RAP2A
Genes (45): COP1, RAPGEF3, RARA, RASA3, RASA4, RASAL3, RASGRP1, RASGRP4, RASSF2, RASSF4, RASSF5, RBFOX2, RBL2, RBM26, RBM38, RBM47, RBM6, RBX1, RCAN3, RCBTB2, RCOR1, RCOR3, REC8, REEP5, RELL1, REM2, REPS2, RERE, REXO2, RFESD, RFNG, RGCC, RGL2, RGS18, RGS2, RHAG, RHCE, RHD, RHOG, RHOQ, RICTOR, RILP, RIMS3, RIN2, RIOK3

Column: JCMM-29-e70858-s002.pdf-34-RIPK1
Genes (45): RIT1, RMND5A, RNASE6, RNASEL, RNASET2, RNF10, RNF11, RNF111, RNF130, RNF14, RNF144B, RNF166, RNF182, RNF187, RNF213, RNF24, RNF4, RNF44, RPGRIP1, RPL41, RPS14, RPS6KA1, RPS6KA3, RPS6KA5, RPS6KB2, RRAGB, RSBN1L, RSRC1, RSU1, RTN1, RTN3, RUNDC3A, RUNX2, RUNX3, RWDD1, S100A11, S1PR1, S1PR3, SAP30, SART1, SASH1, SASH3, SCCPDH, SCLT1, SCML4

Column: JCMM-29-e70858-s002.pdf-34-SCRN1
Genes (44): CAVIN2, SDC2, SDCBP, SEC14L1, SEC62, SECISBP2, SEL1L3, SELENBP1, SELENOK, SELL, SELPLG, SEMA3C, SEMA4A, SEMA4D, SERF1A, SERPINA1, SERPINB3, SERPINE1, SERPINF1, SERPINI1, SETD1B, SF3A1, SFT2D3, SGK1, SGMS1, SGTB, SH2B3, SH3BGRL2, SH3BP1, SH3BP2, SH3KBP1, SH3YL1, SIAH2, SIGLEC10, SIGLEC7, SIN3A, SIN3B, SIPA1L1, SIRPA, SIRPB2, SIRT3, SKAP1, SKAP2, SKI

Column: JCMM-29-e70858-s002.pdf-34-SKP1
Genes (45): ERLN, SLA, SLC12A6, SLC14A1, SLC15A3, SLC15A4, SLC16A1, SLC1A5, SLC22A23, SLC22A4, SLC26A11, SLC2A1, SLC36A1, SLC37A2, SLC40A1, SLC43A1, SLC43A2, SLC45A4, SLC46A2, SLC48A1, SLC4A1, SLC50A1, SLC6A19, SLC6A6, SLC7A1, SLC7A5, SLC7A6, SLC7A7, SLC8A1, SLCO3A1, SLMAP, SMAP2, SMARCA2, SMC2, SMCHD1, SMCR8, SMIM5, SMOX, SMPD3, SNAP23, SNCA, SNN, SNX1, SNX10, SNX15

Column: JCMM-29-e70858-s002.pdf-34-SNX18
Genes (44): SNX3, SNX30, SNX4, SNX5, SNX8, SOAT1, SORBS1, SORL1, SOX4, SOX6, SP1, SP110, SPAG6, SPAG9, SPARC, SPECC1, SPEN, SPIN3, SPOCK2, SPOPL, SPTA1, SPTB, SRGAP2, SRI, SRPK2, SRPRA, SRRD, SRRM1, SRRM2, SRSF5, SSH2, SSPN, SSX2IP, ST13, ST3GAL6, ST6GAL1, ST6GALNAC2, ST6GALNAC4, ST8SIA4, STAT3, STAT5A, STAT5B, STEAP4, STK10

Column: JCMM-29-e70858-s002.pdf-35-STK11
Genes (45): FYRD1, STK32B, STK4, STOM, STOML2, STX18, STXBP5, SUCLG2, SUDS3, SUGT1, SULF2, SUN2, SVIL, SWT1, SYK, SYNE2, SZRD1, TAB3, TACC1, TACC3, TAF1C, TAGAP, TAGLN2, TAL1, TAOK3, TAP2, TAPBP, TARDBP, TARS1, TAX1BP1, TBC1D10C, TBC1D22B, TBC1D9, TBCEL, TBL1X, TBL1XR1, TBPL1, TBXAS1, TCEA1, TCF19, TCF3, TCF4, TCF7, TCIRG1, TCP11L2

Column: JCMM-29-e70858-s002.pdf-35-TEP1
Genes (45): PEDS1, TERF2IP, TET2, TFCP2, TFDP1, TFDP2, TFR2, TFRC, TGFBI, TGFBR2, TGM2, TGOLN2, THBD, THEM4, THEM5, THEMIS2, THOC7, TIAM1, TIGD3, TIMM23, TIMP2, TK1, TLE3, TLR1, TLR2, TLR4, TLR8, TM7SF2, TMBIM4, TMBIM6, TMC5, TMC8, TMCC1, TMCC2, TMCC3, TMEM121, TMEM127, TMEM131, TMEM144, TMEM14B, TMEM14C, TMEM154, TMEM183A, TMEM200B, TMEM217

Column: JCMM-29-e70858-s002.pdf-35-TMEM245
Genes (41): MACO1, NCOR2, TLCD4, TMEM43, TMEM54, TMEM63B, TMEM71, TMEM86B, TMEM9B, TMOD1, TMOD2, TMSB4X, TNFAIP2, TNFRSF10B, TNFRSF10C, TNFRSF1A, TNFRSF1B, TNFRSF25, TNIK, TNPO1, TNRC18, TNRC6A, TNRC6B, TNRC6C, TNS1, TOM1L2, TOP1, TOR1AIP1, TPCN1, TPGS2, TPM1, TPR, TPRG1L, TPX2, TRABD2A, TRAF1, TRAF3IP3, TRAF5, TRAK2, TREM1, TRERF1

Column: JCMM-29-e70858-s002.pdf-35-TRIB1
Genes (45): GFUS, ODAD4, TRIM10, TRIM23, TRIM33, TRIM34, TRIM4, TRIM58, TRIM8, TSC1, TSC22D4, TSEN34, TSHZ2, TSHZ3, TSPAN32, TSPAN5, TSPAN7, TSPO2, TTC3, TTC39A, TTC9, TUBA1A, TUBB1, TUBB4B, TUBG1, TXK, TXN, TYK2, TYROBP, UBAC1, UBALD1, UBALD2, UBAP1, UBASH3A, UBE2C, UBE2F, UBE2H, UBE2M, UBE2O, UBE2S, UBE2V1, UBL3, UBL5, UBN1, UBQLN1

Column: JCMM-29-e70858-s002.pdf-36-UBXN10
Genes (42): MAP3K20, UGT2B7, UGT3A2, UNC119, UNKL, UPF1, UROD, USP12, USP15, USP32, USP34, USP36, USP44, UVSSA, VCAN, VCL, VDR, VPS13D, VPS4B, VTI1B, WASF2, WDFY3, WDR26, WDR59, WDR82, WIPF1, WIPI2, WLS, WNK1, XK, XPC, XPO6, XPO7, XRRA1, YBX3, YIPF2, YIPF6, YME1L1, YOD1, YPEL4, YTHDC2, YWHAB

Column: JCMM-29-e70858-s002.pdf-36-ZAP70
Genes (43): TUT7, ZBTB18, ZBTB38, ZBTB4, ZBTB44, ZC3H12D, ZC3H18, ZC3H4, ZC3H6, ZDHHC18, ZDHHC2, ZDHHC7, ZER1, ZFAND3, ZFAND5, ZFP36, ZFP36L1, ZFP36L2, ZMAT2, ZMIZ1, ZNF101, ZNF106, ZNF169, ZNF18, ZNF182, ZNF217, ZNF23, ZNF333, ZNF33A, ZNF346, ZNF362, ZNF398, ZNF428, ZNF532, ZNF573, ZNF641, ZNF652, ZNF653, ZNF746, ZNRF1, ZRANB1, ZSWIM6, ZWINT

Column: JCMM-29-e70858-s002.pdf-37-RPS19
Genes (52): ACSL1, ACSL3, ACSL4, ACVR1, ACVR1B, ACVRL1, ADA, ADCY1, ADCY2, ADCY5, ADH1A, ADH1B, ADH1C, ADH4, ADH5, ADH7, ADK, ADORA1, ADORA2A, ADORA2B, ADORA3, ADRA1A, ADRA1B, ADRA1D, AKR1A1, COMTD1, EXTL2, F10, F2, FAAH, FABP6, FARSA, KDM5D, MDH1, MDH2, ME1, ME2, MGAT1, NCOR2, NUDT9, PARP1, PLA2G2E, PTK2B, RPS28, RRM1, RRM2, RXRA, RXRB, RXRG, S100P, TLR7, TUBB4A

Column: JCMM-29-e70858-s002.pdf-37-ADRA2A
Genes (53): AARS2, ADRA2B, ADRA2C, ADRB1, ADRB2, ADRB3, AGTR1, AGXT, AHCY, AHR, AK1, AK2, AKT1, ALAD, ALB, ALDH1A1, ALDH1A3, ALDH1B1, ALDH2, ALDH3A1, ALDH3A2, ALDH3B1, ALDH3B2, ALDH9A1, CCL5, CDIPT, ECI2, FBP1, FDXR, FECH, FGA, FGB, FGF1, FGF2, FGF4, FGFR2, FGG, FHIT, KRTAP5-3, L3HYPDH, MAPK12, MIF, MIP, MMP8, MMP9, MSMO1, NR0B1, NR3C2, PPIH, PRKAG2, SCN10A, SCN5A, TAGLN2

Column: JCMM-29-e70858-s002.pdf-37-POLK
Genes (52): ABCC1, AKR1B1, ALDH6A1, ALDOA, ALK, ALOX15, ALOX5, AMD1, AMHR2, AMT, AMY1A, AMY2A, AMY2B, ANPEP, ANXA1, ANXA2, ANXA3, ANXA4, ANXA5, APAF1, APCS, BBOX1, CHRNA9, DCPS, DHRS4L2, FKBP1A, FLNA, FOLR1, FOLR2, FOLR3, FPGS, HSD17B7, IYD, LCMT1, LDHAL6B, NCOA2, P3H3, RTCB, SDHA, SDHB, SDHC, SDHD, SEC14L4, SFPQ, SFTPD, SHBG, SHMT1, SLC25A4, SMARCA5, SOAT2, SRSF4, TUBB

Column: JCMM-29-e70858-s002.pdf-38-SHMT2
Genes (53): ABCC6, ACAD8, AK8, AQP1, AR, ARAF, ARF1, ARF4, ARF6, ARG1, ARG2, ARL1, ARL3, BIRC5, DPH5, FARS2, IARS2, KANSL3, KHSRP, KLK3, LCTL, MT-CO1, MT-CO2, MT-CO3, MT-CYB, MTAP, MTFMT, MTHFD1, MTOR, NCOA5, PDXK, PRKAG3, PTGR1, RHOA, RND3, SEC14L3, SI, SKP1, SLC13A1, SLC15A1, SLC18A1, SLC18A2, SLC1A4, SLC5A2, SLC6A2, SLC6A3, SLC6A4, SLC6A7, SLC7A1, SLC7A2, SLC7A4, SLC8A1, TARS2

Column: JCMM-29-e70858-s002.pdf-38-MTHFR
Genes (53): ABCB11, AKR1C3, ALDH4A1, ALDH7A1, AOC3, ASL, ASNS, ASPH, ASS1, ATIC, ATOX1, ATP1A1, ATP1A2, ATP1A3, ATP2A1, B3GAT1, BECN1, CACNA2D3, CYB5R1, EBP, EIF3F, FTL, G6PD, GAA, GABRA1, GABRA2, GABRA3, HSD17B6, MAP3K2, MT-ND1, MT-ND2, MT-ND3, MT-ND4, MT-ND4L, MT-ND5, MT-ND6, MTR, MTTP, NCOA1, NT5C2, OAZ3, PADI3, PDE5A, PDE7B, SERPINC1, SIGLEC1, SMO, SNRPD2, SOAT1, SOD1, SOD2, TRAPPC3, UQCRQ

Column: JCMM-29-e70858-s002.pdf-38-SORD
Genes (53): ACSS1, AKR1D1, ATP6V1A, B2M, BAG1, BCAT1, BCAT2, BCHE, BCL2, CMPK1, CMTR1, CYSLTR1, GABRA4, GABRA5, GABRA6, GABRB1, GABRB2, GABRB3, GABRD, GABRE, GABRG1, GABRG2, GABRG3, GABRP, GABRQ, GABRR1, GALE, GALK1, GAMT, GANC, GAPDH, GART, GATM, GBA1, GCDH, KIF1A, LDHAL6A, MTHFD2, MYH9, NCF2, NCF4, OXCT2, RAB11A, RAB8B, SPR, SQLE, SRC, SRD5A1, SRD5A2, SRP14, SRPK2, UAP1, UGT3A1

Column: JCMM-29-e70858-s002.pdf-38-GCK
Genes (53): ACSS2, ALDH1L1, BCL2L1, BCR, BDH1, BDKRB2, CMAS, COXFA4, FFAR4, FTCD, GFER, GGCX, GNMT, HCN2, NDUFA1, NDUFA10, NDUFA2, NDUFA3, NDUFA5, NDUFA6, NDUFA7, NDUFA8, NDUFA9, NDUFAB1, NDUFB1, NDUFB10, NDUFB2, NDUFB3, NDUFB4, NDUFB5, NDUFB6, NDUFB7, NDUFB8, NDUFB9, NDUFC1, NDUFC2, NDUFS1, NDUFS2, NDUFS3, NDUFS4, NDUFS5, NDUFS6, NDUFV1, PDE10A, PGRMC1, RUVBL2, SSTR1, SSTR2, SSTR3, SSTR5, SUCLA2, SUCLG1, SUCLG2

Column: JCMM-29-e70858-s002.pdf-39-NDUFS8
Genes (53): AADACL2, ABCC8, ACCS, AFG3L2, ALDH1A2, B4GALT1, BLVRA, BLVRB, BPHL, BST1, C8G, CACNA1G, CACNA1H, CACNA1I, ELOVL4, GANAB, GLO1, GLRA1, GLRA2, GLUD1, GLUD2, GM2A, GMDS, GMPR, GNAI1, GNAS, GNAT1, GPT2, ME3, METAP1, NAE1, NDUFA12, NDUFV2, NDUFV3, NFKB1, NFKB2, NFKBIA, NME1, NME2, NQO2, NR1I2, P3H1, PAPOLA, SULT1A1, SULT1B1, SULT1E1, SULT2A1, SULT2B1, SYK, SYN1, TAGLN, TRPV3, TUBB6

Column: JCMM-29-e70858-s002.pdf-39-NMT1
Genes (53): ALKBH2, AZIN2, CA1, CA12, CA2, CA3, CA4, CA5A, CA6, CA7, CA9, CACNA1A, CACNA1B, CACNA1C, CACNA1D, CACNA1F, CACNA1S, CACNA2D1, CACNB1, CACNB2, CACNB3, CACNB4, CACNG1, CALCA, CALM1, CAMK2G, CASP1, CASP3, CAST, CHRNA6, FFAR1, GNRHR, GPD1, GPER1, GPI, GPT, GRIA2, KIF2C, KYNU, METAP2, MGAM, NOS1, NOS2, NOS3, NPM1, NPPB, NPY, P4HA2, PLOD3, PNP, TAT, TBXA2R, TRPA1

Column: JCMM-29-e70858-s002.pdf-39-OAT
Genes (53): AIFM1, CBR1, CBS, GRIN1, GRIN2A, GRIN2B, GRIN2C, GRIN2D, GSK3B, GSPT1, GSR, GSS, GSTA1, GSTA3, GSTM1, GSTP1, GUCA1A, GUK1, HIBADH, LARS2, LSM6, NFS1, NR2F1, NR3C1, OAZ1, OAZ2, OGDH, OPRD1, OPRK1, OPRL1, OPRM1, ORM1, ORM2, OTC, OXCT1, P4HA1, P4HB, PAPSS1, POLE3, RPL14, SF3B3, SIRT3, SIRT5, SLC13A2, SLC7A3, SLC7A8, TERT, TGM2, TGM3, TH, THRA, THRB, TK2

Column: JCMM-29-e70858-s002.pdf-39-GYG1
Genes (53): AURKB, CA5B, CDA, CDC42, CDK2, CDK6, CDO1, CYCS, DDAH2, FURIN, HADH, HADHA, HBA1, HBB, HCK, HDAC2, HGF, HSD17B10, IRGC, MAN1B1, NNT, NOLC1, PADI2, PADI6, PAEP, PAH, PAM, PCBD1, PCCB, PCK1, PCMT1, PCNA, PHYKPL, PRDX1, PTGDR2, RPL13A, RPL35, SEC14L2, SETD7, SLC6A14, TAS1R2, TLR4, TNF, TOP1, TOP2A, TOP2B, TP53, TPH1, TPI1, TPM1, TPO, TPR, VAPA

Column: JCMM-29-e70858-s002.pdf-40-HSP90B1
Genes (53): AKR1C4, CA14, CACNA2D2, CCT3, CEBPB, CES1, CFL1, CFTR, CHD1, CHEK1, CHIT1, CHRM1, CHRM2, CHRM3, CHRM4, CHRM5, CYTH2, DDAH1, ENPP1, HAO1, HIF1A, HINT1, HK1, HLA-A, HMGCR, HMOX1, HMOX2, HNF4A, HNF4G, HNMT, HNRNPA2B1, LTB4R2, LY96, PADI4, PDE2A, PDE3A, PDE4A, PDE4B, PDE4C, PDE4D, PDE7A, PDHA1, PDHA2, PDHB, PFKFB1, PFKFB4, PFN1, PGAM1, PGD, SCN11A, STK17B, TUBA4A, UQCR10

Column: JCMM-29-e70858-s002.pdf-40-CHRNA1
Genes (53): ABCB1, CHRNA2, CHRNA3, CHRNA4, CHRNA5, CHRNA7, CHRNB1, CHRNB2, CHRNB3, CHRNB4, CHRND, CHRNE, CHRNG, CKM, CLCN2, CLIC1, CLPS, COX5A, FADS2, HNRNPD, HNRNPK, HOXA10, HPGD, HPRT1, HRAS, HRH1, NMT2, PGK1, PGM1, PGR, PHYH, PIK3CA, PIK3CD, PIK3CG, PIK3R1, PIM1, PIN1, PKM, PLA2G1B, PLA2G2A, PPIG, RAB9A, RPL23, SERPINA1, TUBB1, TUFM, TXNRD1, TYMS, TYR, UBA1, UGCG, UGDH, VKORC1

Column: JCMM-29-e70858-s002.pdf-40-PLA2G4A
Genes (53): ABCC2, CNR1, CNR2, COL1A1, ERO1B, FTO, HRH2, HSD11B1, HSD11B2, HSD17B1, HSD17B2, HSD17B3, HSD17B4, HSD3B1, HSD3B2, HSP90AA1, HSP90AB1, HSPA2, HSPA5, HSPA8, HSPB1, HTR1A, HTR1B, HTR1D, HTR2A, IL4I1, LTB4R, MAPK8IP1, NDST1, NR1H2, PADI1, PLAT, PLK1, PLOD1, PLOD2, PMP2, PMS2, PRDX5, PRMT1, PYCR2, TRPM8, TRPV1, UCK2, UMPS, UQCRB, UQCRC1, UQCRC2, UQCRFS1, UQCRH, VCP, VDR, VIM, VLDLR

Column: JCMM-29-e70858-s002.pdf-40-HTR2B
Genes (53): COMT, COX4I1, COX5B, COX6A2, COX6B1, COX6C, COX7A1, COX7B, COX7C, COX8A, CPA1, CPD, CREB1, CRH, CYP3A43, DHRS11, EGLN1, H6PD, HTR2C, HTR3A, HTR6, HTR7, IDH1, IDH3A, IDH3B, IDH3G, MED1, NMNAT1, NPEPPS, P2RY12, PARS2, PNLIP, PNMT, POLA1, POLB, POLE, POLE2, POLE4, POMC, POR, PPARA, PPARD, PPARG, PPIA, PPIB, PPIC, RRM2B, SF1, SLC13A3, SUCNR1, UGT1A9, XDH, YWHAE

Column: JCMM-29-e70858-s002.pdf-41-NMNAT3
Genes (50): ABCG1, AGXT2, CALY, CRYZ, CSNK1G2, CSNK2A1, CSNK2B, CSRP1, CTH, CTRB1, CTSB, IFNB1, IFNG, IGF1R, IGF2R, IKBKB, IL1B, MAP2K1, MAP2K2, MAPK1, MAPK10, MAPK3, NCAN, NDUFA11, P4HTM, PKIA, PPP1CC, PPP2CA, PPP2CB, PPP3CA, PPP3R1, PPP5C, PPT1, PRKAA1, PRKAA2, PRKAB1, PRKAB2, PRKACA, PRKAG1, PRKAR1A, PRKAR2B, PRKCA, PRKCB, PRKCD, PRKCE, PRKCG, PRKCI, PRKCQ, PRKCZ, SLC25A10

Column: JCMM-29-e70858-s002.pdf-41-IL6
Genes (52): ACE, CDK15, COXFA4L2, CXCL10, CYBA, CYBB, CYC1, CYP11B2, CYP17A1, CYP19A1, CYP1A1, CYP1A2, CYP1B1, CYP27B1, CYP2A6, CYP2B6, CYP2C8, CYP2C9, CYP2D6, CYP2E1, CYP3A4, CYP3A5, CYP3A7, CYP4A11, DAO, DAPK1, DBH, DCK, DGKA, ECI1, IMPDH1, IMPDH2, INS, INSR, ISG20, ITGAL, ITGB2, NDUFS7, PRLR, PRODH, PRSS1, PRSS3, PTGER1, PTGER2, PTGER3, PTGER4, PTGIR, PTGIS, RPL10L, SLC36A1, SLCO1B3, TRPM7

Column: JCMM-29-e70858-s002.pdf-41-LCMT2
Genes (53): AKR1B10, AKR1C1, AKR1C2, ALDH5A1, ARL5A, B3GAT3, CANT1, CHRFAM7A, CHRNA10, CLEC4E, CYB5R3, DDC, DDX5, DECR1, DHCR7, DHFR, DHODH, DLAT, DLD, DLG4, GAPDHS, GRIN3A, GRIN3B, HIBCH, HP1BP3, HS3ST1, HS3ST3A1, ITPKA, IVD, JAK1, KCNA4, KCNH2, KCNJ3, KCNMA1, KRTAP5-2, NQO1, NSDHL, PHGDH, PLA2G2D, PTGS1, PTGS2, PTPN1, PVR, PYCR1, PYGL, PYGM, QDPR, RAB7A, SLC23A1, TOP1MT, TUBA1A, UCKL1, ZYX

Column: JCMM-29-e70858-s002.pdf-41-RAB5A
Genes (53): ABCC5, ABCC9, CYSLTR2, DDX39B, DNMT1, DPP4, DPYD, DPYSL2, DRD1, DRD2, DRD3, DRD4, DRD5, DSP, DTYMK, DUT, ECHS1, EGLN2, EGLN3, FARSB, GLRA3, GLT6D1, GNPDA1, GPBAR1, HSD17B8, KRT12, KRT2, LALBA, LCK, LCN2, LCT, LDHA, LDHB, LDHC, NR1H3, NR1H4, NR1I3, OGFOD2, RAC1, RAC2, RAD51, RALA, RAN, RAP2A, RARA, RARB, RARG, RBP1, RCVRN, RDH5, REN, SRD5A3, TRDMT1

Column: JCMM-29-e70858-s002.pdf-42-LGALS1
Genes (39): AASS, ALKBH3, ARL5B, EDNRA, EDNRB, EEF1A1, EEF2, EGF, EGFR, EHHADH, EIF2S3, EIF4E, EPHA2, FADS1, HRH4, LGALS2, LGALS3, LGALS7, LPL, LSS, LTF, NDUFA13, OGFOD1, P3H2, PPIF, PRMT3, RHEB, RHO, RNASE1, RNASE2, RNASE3, RORA, RPL26L1, SAR1B, SLC25A15, SLC25A2, TMLHE, TNK2, YARS2

Column: JCMM-29-e70858-s002.pdf-42-RPL11
Genes (33): AARS1, ADSS1, ASS1, ATP5F1A, ATP5F1B, ATP5F1C, ATP5MG, ATP5PO, DHFR2, EPRS1, GET3, GFUS, GRK2, GRK3, HASPIN, IARS1, KARS1, KYAT1, LARS1, MT-ATP6, PBRM1, PLPBP, PYCR2, PYCR3, RIDA, RPL15, RPL18, RPL19, TARS1, TKT, VARS1, WARS1, YARS1

Column: JCMM-29-e70858-s002.pdf-43-Unnamed_2
Genes (81): ACP5, ADM, AIP, ALB, ANKH, ANKRD55, APC2, ASAH1, ATP7B, BTNL2, CCN6, CD244, CD247, CHEK2, CIITA, CITED2, COL1A1, COL5A1, COL5A2, DDR2, EIF2AK4, F8, FGA, FGB, FGG, FLT4, FN1, GATA4, GATA6, GBA1, GJC2, GPR101, HFE, HGD, HLA-DRB1, HPGD, IL10, IL1RN, IL2RA, IL2RB, IL6, KIF1A, LACC1, LMX1B, LPIN2, MAGEL2, MEFV, MIF, MKKS, MYD88, MYH6, NDN, NFKBIL1, NKX2-5, NOD2, NSD1, OCA2, OCRL, OTULIN, PLAA, PRKAR1A, PTPN2, PTPN22, RB1, RBM8A, RNF13, SCARB2, SETD2, SLC22A4, SLC40A1, SLCO2A1, SNRPN, STAT4, TBX20, TET2, TGM1, TLL1, TNFRSF11B, TP53, VEGFC, ZNHIT3

Column: JCMM-29-e70858-s002.pdf-43-Unnamed_3
Genes (29): AIP, CD109, CHST14, COL1A1, COL3A1, COL5A1, COL5A2, F13A1, F13B, FIP1L1, GBA1, GFI1B, GGCX, GP1BA, GP1BB, GP6, IRF2BP2, ITGA2, MPL, NABP1, NUMA1, P2RY12, PRF1, SBDS, TBL1XR1, TBXA2R, TBXAS1, USP8, ZBTB16

Column: JCMM-29-e70858-s002.pdf-43-Unnamed_5
Genes (98): ACTG2, ALDOB, ALG8, ANK1, C1QA, C1R, CYP2R1, DDRGK1, DLL3, DUOX2, DUOXA2, DYNC2H1, DYNC2I1, DYNC2I2, EPB42, EPCAM, EPHB4, FOXE1, FREM2, FSHR, G6PC1, GBA1, GNE, GNPTAB, HESX1, HMBS, IFT122, IFT52, IFT80, IL12RB1, INHBA, INPPL1, IRAK1, ITGA6, ITGB4, IYD, KAT6A, KRT18, KRT8, LHX3, LHX4, LIPA, LMOD1, MESP2, MMEL1, MNX1, MTOR, MYH11, MYLK, MYO5B, NKX2-5, NKX3-2, NPHS1, PHKA2, PHKG2, PIGQ, PLEC, POLG2, POU1F1, POU2AF1, PRKCSH, PROP1, PSAP, PSMB8, PTH1R, PYGL, RRM2B, SAR1B, SEC63, SI, SLC26A2, SLC26A3, SLC26A4, SLC2A2, SLC37A4, SLC4A1, SLC5A1, SLC9A3, SMARCAL1, SMPD1, SPIB, SPINT2, SPTA1, SPTB, STX3, TCTN2, THRA, THRB, TNFSF15, TNPO3, TRIP11, TRMU, TSHB, TTC7A, UNC80, VDR, WAS, WDR35

Column: JCMM-29-e70858-s002.pdf-43-Unnamed_6
Genes (124): ADA2, ASL, ASPA, ASS1, ATG7, ATP13A2, ATP5MK, BNC2, CDH23, CDKN1B, CDON, COX5A, CPS1, CPT1A, CPT2, CYP11B2, CYP24A1, DDC, DLD, DLL1, DPYS, DUOX2, EIF2B5, FBP1, FGF8, FGFR1, GABRB2, GALT, GATA1, GCH1, GLI2, H3-3A, HADHA, HADHB, HESX1, HJV, HMBS, IYD, KCNJ11, KCNMA1, KRT18, KRT8, LHX3, LHX4, MAGEL2, MMUT, MT-CYB, MT-ND1, MT-ND2, MT-ND3, MTHFR, MTRR, NAA10, NBAS, NDE1, NDUFB11, NDUFS1, NDUFS2, NDUFS3, NDUFS4, NDUFS7, NDUFV1, NDUFV2, NFS1, NODAL, OTC, PDHA1, PHIP, PIGA, POLG2, POU1F1, PROP1, PTCH1, RPL11, RPL15, RPL18, RPL26, RPL27, RPL35, RPL35A, RPL5, RPS10, RPS15A, RPS17, RPS19, RPS24, RPS26, RPS27, RPS28, RPS29, RPS7, RRM2B, SFRP2, SHH, SIK1, SIX3, SLAMF1, SLC19A3, SLC1A2, SLC22A5, SLC25A13, SLC25A20, SLC25A22, SLC25A4, SLC4A1, SLC7A7, SMC1A, STAG2, SUGCT, TBK1, TCN2, TES, TG, TGIF1, TPO, TRHR, TSHB, TSHR, TSR2, TWNK, USP18, USP8, YY1, ZIC2

Column: JCMM-29-e70858-s002.pdf-43-Unnamed_7
Genes (19): ABCC6, AGXT, AGXT2, ALDH7A1, ANGPTL6, BAD, BAK1, BBC3, BCAR1, DHX40, EIF3E, F8, FGF13, FURIN, KLRB1, NLRP1, SIRT2, XYLT1, ZMPSTE24

Column: JCMM-29-e70858-s002.pdf-44-AP4M1
Genes (29): ABCC8, AP4B1, APPL1, BBS1, BLK, CEL, CFAP418, CHD8, FOXP1, GCK, HESX1, HNF1A, HNF4A, IGSF1, INS, KCNJ11, KLF11, LHX3, LHX4, NEUROD1, PDX1, POU1F1, PPP3CA, PROP1, SPG11, SPTBN1, TRHR, UNC45B, USP7

Column: JCMM-29-e70858-s002.pdf-44-NABP1
Genes (9): DYRK3, GFRAL, GPR88, IK, INSL5, MLX, MMADHC, NMUR2, NUCB1

Column: JCMM-29-e70858-s002.pdf-44-ALDOB
Genes (63): ABAT, ABCD4, ACADL, ACADM, ACADS, ACADSB, ACADVL, AMT, ATP5F1D, BCKDHA, BCKDHB, BOLA3, BTD, CA5A, CACNB4, DBT, EIF2B1, EIF2B2, EIF2B3, EIF2B4, FOXRED1, GCSH, GK, GLDC, GYS2, HADH, HLCS, HMGCL, IVD, LMBRD1, LYRM7, MCCC1, MCCC2, MMAA, MMAB, MMACHC, MMADHC, MRPS16, NAGS, NDUFA1, NDUFA11, NDUFA6, NDUFAF1, NDUFAF2, NDUFAF3, NDUFAF4, NDUFAF5, NDUFB10, NDUFB3, NDUFB9, NDUFS6, NDUFS8, NFU1, NUBPL, PCCA, PCCB, PURA, RMND1, SLC19A2, SLC25A15, SLC25A19, SLC39A4, TIMMDC1

Column: JCMM-29-e70858-s002.pdf-50-NAME1
Genes (68): ACSL3, AKT1, AKT1S1, AKT2, ARPC1B, BCL2, BCL2L1, BIRC2, BIRC3, CASP1, CCL2, CCNA1, CD36, CPT1A, CREB1, CXCL3, CXCL8, CYBA, CYBB, FOXO1, FOXO3, GABARAPL2, HMGCR, HNF4A, IFNAR2, IGF1R, IKBKB, IL1B, IL6, INS, IRF9, IRS2, JAK1, LEPR, MAP1LC3B, MAPK1, MAPK10, MAPK3, MEFV, MTOR, MYD88, NAMPT, NOD2, PDPK1, PIK3CD, PIK3R2, PRKAB1, PRKAB2, PRKAG1, PRKAG2, PRKAG3, PRKCD, RELA, RIPK1, RNASEL, RPS6KB2, SLC2A1, STAT3, STK11, TBK1, TLR4, TNF, TNFRSF1A, TNFRSF1B, TSC1, TXN, TYK2, WAS

Column: JCMM-29-e70858-s002.pdf-51-GATA4
Genes (44): ACTN1, ACTR2, AKT1, AKT2, APBB1IP, ARPC5, CD1D, COL1A1, CTTN, FGA, FGB, FGG, GNAI2, GP1BA, GP6, HCLS1, ITGA2, LYN, MAP3K1, MAP3K5, MAPK1, MAPK10, MAPK3, MSN, MYH11, MYH9, MYL2, MYLK, P2RY12, PIK3CD, PIK3R2, PIK3R5, PRKAB1, PRKAB2, PRKACA, PRKAG3, PRKCZ, PTGS1, RAP1A, RUNX1, STK11, SYK, SYMPK, TIAM1
